Gene lists read by software from the paper's tables and supplementary files (Rummagene). Names were converted to human gene symbols, whatever the organism studied; row order is not kept.

Genes (9): CSNK2A1, PRKG1, SRC, PRKDC, INSR, PRRT2, CHKA, ATM, EGFR
Column: 12859_2023_5361_MOESM9_ESM.xlsx-Wildtype_NetPhos_-_3_1-Unnamed_3; 12859_2023_5361_MOESM9_ESM.xlsx-Mutant_NetPhos_-_3_1-Unnamed_3
Caption: 6.0 predicting more phosphorylation sites than NetPhos 3.1 for both structures (see Additional file **9**)  Additional file 9: File S9.—Phosphorylation analysis of mutant protein by GPS 6.0

Genes (20): COL2A1, COL5A3, COL27A1, BMP1, COL5A2, TLL1, ADAMTS8, ADAMTS14, ADAMTS7, COL11A1, ADAMTS2, COL24A1, COL1A1, COL11A2, COL1A2, THSD7B, COL5A1, COL3A1, TAF1B, CCBE1
Column: 12859_2023_Article_5361.nxml--Gene_symbol; 12859_2023_Article_5361.pdf-1-Gene_symbol
Caption: According to our analysis, the ADAMTS3 gene is related to 20 other genes, including CCBE**1**  Genes co-expressed and sharing a domain with ADAMTS3CCBE1COL24A1COL27A1TLL1BMP1COL11A1COL11A2COL5A3COL5A2COL5A1COL2A1COL3A1COL1A1COL1A2ADAMTS8THSD7BADAMTS14TAF1BADAMTS7ADAMTS2

Paper: PMC10268432
